Paper: PMC5859466
Source: Rummagene, which extracts columns of genes from supplementary tables. Genes are given as human symbols even where the study used another organism, and not in the table's order.

Column: 41698_2017_12_MOESM1_ESM.docx-3-Gene
Caption: YCC9, YCC11 and YCC16 showed recurrent 18q2 breakpoints in six cell lines (Supplementary Fig. **S1**)  Supplementary Information
Genes (11): FGFR1 GFRA1 GFRA2 GFRA4 GRIN2A IL17RD IL5RA ITGB3 KIT RET TEK

Column: 41698_2017_12_MOESM1_ESM.docx-3-Gene_1
Caption: YCC9, YCC11 and YCC16 showed recurrent 18q2 breakpoints in six cell lines (Supplementary Fig. **S1**)  Supplementary Information
Genes (13): ANGPT1 FGF1 FGF10 FGF16 FGF2 FGF5 FGF6 FGF7 GDNF IL2 IL5 NRG2 NRG3

Column: 41698_2017_12_MOESM1_ESM.docx-3-Gene_2
Caption: YCC9, YCC11 and YCC16 showed recurrent 18q2 breakpoints in six cell lines (Supplementary Fig. **S1**)  Supplementary Information
Genes (10): ACTN2 CAMK2A CNKSR2 KL NCAM1 NEFL RASGRF2 SHC3 SPTA1 SPTBN2

Column: 41698_2017_12_MOESM1_ESM.docx-4-Gene_symbol
Caption: YCC9, YCC11 and YCC16 showed recurrent 18q2 breakpoints in six cell lines (Supplementary Fig. **S1**)  Supplementary Information
Genes (31): ARAF ASNS BCL2L11 BIRC2 BRAF BRD4 CCNB1 CCNE1 CDH1 CLDN7 CTNNA1 CTNNB1 DUSP4 EIF4E EIF4EBP1 FASN FOXM1 ITGA2 JAK2 MSH2 MTOR PDK1 PRDX1 RB1 RPS6KB1 SMAD1 SRC SRSF1 SYK TFRC YWHAZ

Column: 41698_2017_12_MOESM1_ESM.docx-5-Gene_symbol
Caption: YCC9, YCC11 and YCC16 showed recurrent 18q2 breakpoints in six cell lines (Supplementary Fig. **S1**)  Supplementary Information
Genes (27): BAD BCL2 CAV1 CCND1 CDH2 COL6A1 DPP4 DVL3 EGFR EIF4EBP1 ESR1 ETS1 IGF1R KDR KIT MYH11 NKX2-1 PEA15 PGR PRKCA PRKCD RICTOR RPTOR SMAD3 TSC2 WWTR1 YWHAB
